Paper: PMC4523279
Source: Rummagene, which extracts columns of genes from supplementary tables. Genes are given as human symbols even where the study used another organism, and not in the table's order.

Column: main.nxml--Gene_symbol
Caption: data for the 15 PN and 15 MES signature genes from the Phillips paper (**Table 1**)  15 PN and 15 MES signature genes from Phillips PaperPIPPINKLRC3SRRM2DLL3C20orf42GALNT13NCAM1RRP22SNAP91NDRG2SOX8dA201G10.1ATP6V1G2GABBR1SCG3LIFFLJ25348ANGPTL4TAGLNSERPINE1MYL9COL4A2T1A-2COL4A1FAM20CTIMP1CHI3L1PLA2G5RILFOSL2
Genes (28): ANGPTL4, ATP6V1G2, CHI3L1, COL4A1, COL4A2, CSDC2, DLL3, FAM20C, FERMT1, FOSL2, GABBR1, GALNT13, KLRC3, LIF, MYL9, NCAM1, NDRG2, PDLIM4, PDPN, PLA2G5, RASL10A, SCG3, SERPINE1, SNAP91, SOX8, SRRM2, TAGLN, TIMP1
